Gene lists read by software from the paper's tables and supplementary files (Rummagene). Names were converted to human gene symbols, whatever the organism studied; row order is not kept.

Genes (15): SUCNR1, HBB, STON2, RHOBTB1, FRMD3, XK, SPOCD1, ALAS2, HBM, SPEG, BEX1, HBA1, PARD3, HBA2, AHSP
Column: 12974_2026_3992_MOESM1_ESM.pdf-30-ID

Genes (16): SUCNR1, AHSP, SPEG, HBA2, HBB, HBA1, SPOCD1, EPPK1, STON2, PARD3, ALAS2, HBM, XK, BEX1, FRMD3, RHOBTB1
Column: 12974_2026_3992_MOESM1_ESM.pdf-30-geneName

Genes (16): SLC4A10, LMNB1, LRP12, SELENBP1, CXorf65, BMP6, WASF3, NLRC4, TMEM237, IGF2BP3, OSBPL10, GP6, NEIL3, HBD, COL6A2, LTK
Column: 12974_2026_3992_MOESM1_ESM.pdf-31-Unnamed_0; 12974_2026_3992_MOESM1_ESM.pdf-31-Unnamed_10

Genes (16): SOWAHD, TLR4, TFPI, LHFPL2, SHCBP1, RGS18, BEND2, MYLK, DSE, LGALSL, SYTL4, APOL4, CTSF, CCDC86, CEP15, NFE2
Column: 12974_2026_3992_MOESM1_ESM.pdf-32-Unnamed_0

Genes (17): APOL4, LGALSL, BEND2, CTSF, RGS18, SOWAHD, LHFPL2, CEP15, TFPI, MYLK, MACF1, SHCBP1, DSE, SYTL4, CCDC86, TLR4, NFE2
Column: 12974_2026_3992_MOESM1_ESM.pdf-32-Unnamed_10

Genes (14): FDX2, TDRP, ZNF799, NCR3, TMEM158, SNCA, ERBB2, DDX47, PTGDS, MAGEE1, MPP1, PER3, APBA2, KIR3DL1
Column: 12974_2026_3992_MOESM1_ESM.pdf-33-Unnamed_0; 12974_2026_3992_MOESM1_ESM.pdf-33-Unnamed_10

Genes (15): SLC40A1, ACSBG1, CLDN5, VNN1, P2RY13, MCOLN3, TAL1, OSBP2, TUBB1, MFSD2B, TMEM40, NRCAM, PCGF1, MCTP1, SLC4A4
Column: 12974_2026_3992_MOESM1_ESM.pdf-34-Unnamed_0; 12974_2026_3992_MOESM1_ESM.pdf-34-Unnamed_10

Genes (14): PLD4, APBB1, GNG11, TMCC2, TJP3, CLTCL1, OMG, ITGA2B, ALDH1B1, BMX, SPAG8, EPB41L4A, PTK2, WASF1
Column: 12974_2026_3992_MOESM1_ESM.pdf-35-Unnamed_0; 12974_2026_3992_MOESM1_ESM.pdf-35-Unnamed_10

Genes (15): THRA, MPIG6B, MSTO1, MUC20, ABLIM3, NOTCH4, H2BC12, SORBS3, TCN1, PRRG4, KREMEN1, MEGF6, SEPTIN5, GP1BA, KIF23
Column: 12974_2026_3992_MOESM1_ESM.pdf-36-Unnamed_0

Genes (16): MPIG6B, NBPF15, MUC20, ABLIM3, MEGF6, PRRG4, H2BC12, SEPTIN5, GP1BA, KIF23, KREMEN1, THRA, MSTO1, TCN1, NOTCH4, SORBS3
Column: 12974_2026_3992_MOESM1_ESM.pdf-36-Unnamed_10

Genes (15): PRTFDC1, CTTN, SH3BGRL2, MSR1, C1QTNF3, FAR2, ITGB3, RHOB, CLNK, GUCY1B1, LOXL3, ST8SIA4, EML6, FRMD4B, CTSW
Column: 12974_2026_3992_MOESM1_ESM.pdf-37-Unnamed_0; 12974_2026_3992_MOESM1_ESM.pdf-37-Unnamed_10

Genes (15): ANKRD50, SDC4, PRKAR2B, IRAK1BP1, HOMER3, LILRA5, SOCS6, BHLHE41, GP9, HGF, TSPAN9, SMAGP, MFAP3L, DNM3, CASP5
Column: 12974_2026_3992_MOESM1_ESM.pdf-38-Unnamed_0

Genes (16): DNM3, ARHGAP11B, IRAK1BP1, SOCS6, GP9, SMAGP, CASP5, TSPAN9, SDC4, LILRA5, BHLHE41, ANKRD50, HOMER3, HGF, MFAP3L, PRKAR2B
Column: 12974_2026_3992_MOESM1_ESM.pdf-38-Unnamed_10

Genes (16): SKAP2, CELSR3, ANKRD23, ARHGAP6, DDIT4, SMOX, TRIM58, EME2, FZD1, FSTL1, GMPR, NLE1, DOCK4, LGR6, OXTR, FCRL3
Column: 12974_2026_3992_MOESM1_ESM.pdf-39-Unnamed_0; 12974_2026_3992_MOESM1_ESM.pdf-39-Unnamed_10

Genes (14): USP44, DRAXIN, TLR1, GTF2IRD2B, CIB2, CLU, PPBP, ARL11, IFNGR2, ARMC2, ZNF438, USP9Y, FEZ1, MEIS1
Column: 12974_2026_3992_MOESM1_ESM.pdf-40-Unnamed_0

Genes (15): CLU, GTF2IRD2B, IFNGR2, ZNF438, CIB2, USP9Y, ARMC2, FCGBP, FEZ1, USP44, PPBP, MEIS1, DRAXIN, ARL11, TLR1
Column: 12974_2026_3992_MOESM1_ESM.pdf-40-Unnamed_10

Genes (17): GIPC3, ATP9A, CTPS1, NAIP, HBG1, RAB31, LINGO2, NAP1L5, ANO6, MATK, CXCL5, GPR35, SLC8A3, LCN2, ADORA2B, CD320, FAM227B
Column: 12974_2026_3992_MOESM1_ESM.pdf-41-Unnamed_0; 12974_2026_3992_MOESM1_ESM.pdf-41-Unnamed_10

Genes (14): CTDSPL, DNAH6, BACH1, HAAO, SAMD14, MOSPD2, SERPING1, OXNAD1, TREML1, CFAP68, FBXO30, NKG7, CLEC1B, ANKRD16
Column: 12974_2026_3992_MOESM1_ESM.pdf-42-Unnamed_0

Genes (15): SERPING1, OXNAD1, NCOA4, CFAP68, BACH1, TREML1, NKG7, CLEC1B, SAMD14, HAAO, ANKRD16, MOSPD2, FBXO30, DNAH6, CTDSPL
Column: 12974_2026_3992_MOESM1_ESM.pdf-42-Unnamed_10

Genes (15): MGLL, GPR135, MMP8, TRIM46, CD274, RGL4, TSPYL2, CAMK2N1, TNFSF10, QPCT, CYB5R5, COP1, ACRBP, IL2RB, NPL
Column: 12974_2026_3992_MOESM1_ESM.pdf-43-Unnamed_0; 12974_2026_3992_MOESM1_ESM.pdf-43-Unnamed_10

Genes (16): ZFY, TPRG1, MINDY1, MAP1A, FCRL5, RPS4Y1, TTC7B, TNS1, PNMA3, PLXDC1, ODAD3, TLN2, DLG2, CAVIN2, LTBP1, NECTIN1
Column: 12974_2026_3992_MOESM1_ESM.pdf-44-Unnamed_0; 12974_2026_3992_MOESM1_ESM.pdf-44-Unnamed_10

Genes (14): IRAG1, CCR2, GNB4, LRRK2, HACD4, SELP, ZNF552, DLG5, UTY, ANTXR2, FRAT2, RWDD2A, NDUFAF5, DDX3Y
Column: 12974_2026_3992_MOESM1_ESM.pdf-45-Unnamed_0; 12974_2026_3992_MOESM1_ESM.pdf-45-Unnamed_10

Genes (15): ZBED8L, KIF26A, SRGN, PPP2R2B, BEGAIN, DAPP1, KLRG1, CELA1, TNFAIP6, NUGGC, CCDC15, PKHD1L1, CD300E, THBS1, PADI2
Column: 12974_2026_3992_MOESM1_ESM.pdf-46-Unnamed_0

Genes (16): ZBED8L, KIF26A, CD300E, NUGGC, SRGN, PPP2R2B, PKHD1L1, CCDC15, PADI2, CELA1, MMP28, DAPP1, THBS1, KLRG1, BEGAIN, TNFAIP6
Column: 12974_2026_3992_MOESM1_ESM.pdf-46-Unnamed_10

Genes (19): SERPINF1, LRRC1, MAPT, ZNF469, CHEK1, DNASE1L3, DDX11, MCF2, SLC19A2, KLHL14, AMOTL1, CCDC183, PJVK, CUX2, FHAD1, SPDYA, EMC9, LARGE1, STAG3
Column: 12974_2026_3992_MOESM1_ESM.pdf-51-ID; 12974_2026_3992_MOESM1_ESM.pdf-51-geneName

Genes (20): TTI2, GATM, KIF19, KCND3, OPHN1, NEGR1, DHRS12, SLC4A8, TNFRSF21, CCSER1, ZC3H10, NUAK1, LEPR, NRG1, C12orf42, CATSPER2, L3MBTL4, CDCP1, DCUN1D3, AP4M1
Column: 12974_2026_3992_MOESM1_ESM.pdf-52-Unnamed_0

Genes (21): ZNF670, CDCP1, CATSPER2, C12orf42, NEGR1, ZC3H10, KIF19, DCUN1D3, SLC4A8, KCND3, CCSER1, GATM, LEPR, NRG1, NUAK1, OPHN1, L3MBTL4, TNFRSF21, TTI2, AP4M1, DHRS12
Column: 12974_2026_3992_MOESM1_ESM.pdf-52-Unnamed_9

Genes (22): VILL, RAC2, ENAH, ENHO, ENO3, S100B, EML6, MACROD2, RIMS3, INKA1, TMEM237, EFCAB11, TSPAN13, HRH4, WEE1, CDK5, EBF1, RACGAP1, SERPINI1, CABP4, THAP9, RHEBL1
Column: 12974_2026_3992_MOESM1_ESM.pdf-53-ENSG00000177483; 12974_2026_3992_MOESM1_ESM.pdf-53-RBM44

Genes (21): KIF3C, P2RY14, HSBP1L1, EPS8L1, ZBTB46, IFT172, CLSTN3, HRH2, SH3BP4, MEAK7, SERPINI2, TTC5, LIN7B, S100A12, MS4A4E, PMP22, ITGA2, FGFBP2, CEBPE, MCOLN1, HIRA
Column: 12974_2026_3992_MOESM1_ESM.pdf-54-ENSG00000177025; 12974_2026_3992_MOESM1_ESM.pdf-54-C19orf18

Genes (17): AHSP, EML6, OSBPL10, ALAS2, PARD3, TMEM237, SPOCD1, HBA1, LTK, HBB, GP6, MCOLN3, HBA2, WASF3, SLC4A10, BEX1, HBM
Column: 12974_2026_3992_MOESM1_ESM.pdf-56-ID

Genes (18): MCOLN3, GP6, PARD3, SLC4A10, HBB, SPOCD1, EML6, AHSP, LTK, ALAS2, HBA1, EPPK1, TMEM237, BEX1, WASF3, HBM, HBA2, OSBPL10
Column: 12974_2026_3992_MOESM1_ESM.pdf-56-geneName

Genes (16): NOTCH4, CYB5R5, SUCNR1, IGF2BP3, BMX, CIB2, HBD, EPB41L4A, TFPI, NEIL3, KIR3DL1, FRMD3, XK, SLC4A4, RHOBTB1, DDX47
Column: 12974_2026_3992_MOESM1_ESM.pdf-57-Unnamed_0; 12974_2026_3992_MOESM1_ESM.pdf-57-Unnamed_9

Genes (18): LRP12, STAG3, MAGEE1, BMP6, CXorf65, ZNF469, CCSER1, CEP15, BHLHE41, SPAG8, FCRL2, SH3BP4, LCN2, PJVK, TCN1, ERBB2, SELENBP1, NRCAM
Column: 12974_2026_3992_MOESM1_ESM.pdf-58-Unnamed_0; 12974_2026_3992_MOESM1_ESM.pdf-58-Unnamed_9

Genes (16): LINGO2, C1QTNF3, KREMEN1, MSTO1, BEGAIN, PTGDS, FKBP1B, CABP4, TRIM46, SOWAHD, ANKRD16, ANKRD34B, ACSBG1, CCDC86, PAX5, SERPING1
Column: 12974_2026_3992_MOESM1_ESM.pdf-59-Unnamed_0; 12974_2026_3992_MOESM1_ESM.pdf-59-Unnamed_9

Genes (16): BEND7, CASP5, DOCK4, CLNK, CD274, CDHR3, TMEM40, MS4A1, IFT172, STON2, ALDH1B1, PLD4, RGL4, ABLIM3, VNN1, GP9
Column: 12974_2026_3992_MOESM1_ESM.pdf-60-Unnamed_0

Genes (17): BEND7, MS4A1, VNN1, ABLIM3, PLD4, IFT172, RGL4, CDHR3, CD274, TMEM40, DOCK4, CASP5, CLNK, NBPF15, GP9, ALDH1B1, STON2
Column: 12974_2026_3992_MOESM1_ESM.pdf-60-Unnamed_9

Genes (17): FDX2, PLAAT2, FKRP, ENPP5, ITGB3, CLTCL1, BEND2, DNASE1L3, TDRP, APOL4, FCRL5, GATM, ITGA2B, OSBP2, PLEKHA4, KIR2DL3, SIK1
Column: 12974_2026_3992_MOESM1_ESM.pdf-61-Unnamed_0; 12974_2026_3992_MOESM1_ESM.pdf-61-Unnamed_9

Genes (18): DENND5B, MPIG6B, DDX43, ODAD3, PTGFR, TMCC2, PER3, SMOX, KIF23, KCNH8, USP9Y, SAMD14, HBQ1, CCR2, OMG, LILRA4, CACNA2D2, MMP8
Column: 12974_2026_3992_MOESM1_ESM.pdf-62-Unnamed_0; 12974_2026_3992_MOESM1_ESM.pdf-62-Unnamed_9

Genes (18): KIF3C, CTSF, LMNB1, DSC2, LAG3, ZBED8L, AGAP1, TNFRSF21, SYTL4, ZBTB46, MFSD2B, PRTFDC1, GMPR, HAAO, SOCS3, DLG2, COL6A2, DYSF
Column: 12974_2026_3992_MOESM1_ESM.pdf-63-Unnamed_0; 12974_2026_3992_MOESM1_ESM.pdf-63-Unnamed_9

Genes (17): CNTNAP2, GINS4, NRG1, NFE2, LGALSL, SORBS3, ZNF711, TREML1, TNNT1, LHFPL2, FAM161B, CHTF18, ARRDC5, MC1R, KCNJ2, EBF1, RHOB
Column: 12974_2026_3992_MOESM1_ESM.pdf-64-Unnamed_0; 12974_2026_3992_MOESM1_ESM.pdf-64-Unnamed_9

Genes (16): SNCA, PCGF1, GP1BA, FAR2, MAP3K9, ARMC2, CLDN5, VPREB3, MCEMP1, TLR4, P2RY13, MEGF6, SERPINF1, TTC7B, SEPTIN5, MYLK
Column: 12974_2026_3992_MOESM1_ESM.pdf-65-Unnamed_0

Genes (17): SEPTIN5, TTC7B, P2RY13, MAP3K9, MCEMP1, MEGF6, PCGF1, TLR4, SERPINF1, FAR2, SNCA, MYLK, CLDN5, FCGBP, GP1BA, ARMC2, VPREB3
Column: 12974_2026_3992_MOESM1_ESM.pdf-65-Unnamed_9

Genes (15): NPL, TUBB1, CTU2, NLRC4, SELP, NKG7, NUGGC, KCTD1, ISOC2, ACTA2, GTF2IRD2B, PNMA3, MATK, C12orf42, CLU
Column: 12974_2026_3992_MOESM1_ESM.pdf-66-Unnamed_0

Genes (16): CLU, NUGGC, GTF2IRD2B, CTU2, MATK, KCTD1, C12orf42, SELP, NPL, NKG7, PNMA3, MACF1, TUBB1, ACTA2, NLRC4, ISOC2
Column: 12974_2026_3992_MOESM1_ESM.pdf-66-Unnamed_9

Genes (15): NPIPB4, ZSWIM9, DDIT4, COLQ, FAM227B, PADI2, NIBAN3, SH3BGRL2, ICA1L, SMPD3, NCR3, KLRG1, EME2, SNRPA1, TNFSF10
Column: 12974_2026_3992_MOESM1_ESM.pdf-67-Unnamed_0; 12974_2026_3992_MOESM1_ESM.pdf-67-Unnamed_9

Genes (18): PLBD1, HGF, VWA5A, VAC14, RGS18, FZD1, FCGR1A, TAMALIN, VEGFB, MAP1A, GUCY1B1, PF4, SEL1L3, TAL1, MYBL1, BCL7A, TMEM158, GNG11
Column: 12974_2026_3992_MOESM1_ESM.pdf-68-Unnamed_0; 12974_2026_3992_MOESM1_ESM.pdf-68-Unnamed_9

Genes (17): QPCT, LILRA6, TLR5, MED11, ZNF219, ST6GALNAC6, AFF3, IFNGR2, PPP2R2B, IRAG1, CTPS1, WDR25, SPIRE1, ACRBP, S100A9, GNLY, CTSW
Column: 12974_2026_3992_MOESM1_ESM.pdf-69-Unnamed_0; 12974_2026_3992_MOESM1_ESM.pdf-69-Unnamed_9

Genes (17): L3MBTL1, POLR1G, SLFN11, DSE, RMND1, MOSPD2, IL2RB, HOMER3, E2F2, HLA-DOA, NDRG2, ADGRG1, ATP9A, TLR1, APBA2, LILRA5, APBB1
Column: 12974_2026_3992_MOESM1_ESM.pdf-70-Unnamed_0; 12974_2026_3992_MOESM1_ESM.pdf-70-Unnamed_9

Genes (18): ANKRD50, MCU, MCTP1, FRAT2, CDK5, MVK, SIPA1L3, CCDC15, CEP126, TSPYL2, RAB31, RUNX3, ARL11, MPP1, CARD6, CD300E, FAM120C, MRTO4
Column: 12974_2026_3992_MOESM1_ESM.pdf-71-Unnamed_0; 12974_2026_3992_MOESM1_ESM.pdf-71-Unnamed_9

Genes (15): RBM47, RNASE6, VCAN, SLC40A1, THUMPD2, GNPNAT1, STARD9, CASP4, SLC24A4, HIVEP3, COP1, NHP2, GNB4, ZNF438, ZKSCAN8
Column: 12974_2026_3992_MOESM1_ESM.pdf-72-Unnamed_0; 12974_2026_3992_MOESM1_ESM.pdf-72-Unnamed_9

Genes (5): SKAP2, ANKRD36, BACH1, HACD4, THRA
Column: 12974_2026_3992_MOESM1_ESM.pdf-73-Unnamed_0; 12974_2026_3992_MOESM1_ESM.pdf-73-Unnamed_9

Genes (15): ZNF483, RHPN1, MCF2L2, CDC6, RSAD2, ZNF660, SYDE2, CCNE1, GPSM1, IFIT1, KLF8, ZNF490, SIGLEC1, NUDT12, CENPV
Column: 12974_2026_3992_MOESM1_ESM.pdf-88-Unnamed_7

Genes (17): SYCP2L, GPR20, IFIT3, NDN, NR1D1, CCSER1, ENKUR, MORN1, GPR82, ISM1, HARBI1, IFIT2, BEX1, PLK2, BBS10, LPCAT4, CR2
Column: 12974_2026_3992_MOESM1_ESM.pdf-89-SCLY

Genes (14): CFAP68, GBA1, MEST, DHFR, PLXNA3, PXMP4, IFI6, GPR174, MYO1B, C16orf86, PIK3R2, HKDC1, KCTD21, CCNA2
Column: 12974_2026_3992_MOESM1_ESM.pdf-90-RP11-_429E11_3

Genes (15): ZNF19, NSUN7, OASL, ZNF670, KANK1, BATF2, RASSF6, FBXL16, VMO1, NBPF15, AXIN2, CKB, ZFP69B, VWDE, IGF1
Column: 12974_2026_3992_MOESM1_ESM.pdf-91-METAP1_D

Genes (16): ROM1, HES4, ZFYVE9, SUSD4, AAMDC, ZNF283, IFI44L, SNX22, MRPS24, EPSTI1, AMIGO1, PJVK, MMP8, ASB13, ASPRV1, CTLA4
Column: 12974_2026_3992_MOESM1_ESM.pdf-92-IFI44

Genes (19): SALL2, NGRN, WDR24, MIF, HERC5, ARL4D, CRIP2, IGFLR1, GBP5, CD274, PBX1, BEST1, MORC4, HIRA, SORBS3, CMPK2, ASB6, MARS2, ANK1
Column: 12974_2026_3992_MOESM1_ESM.pdf-93-ENPP5

Genes (19): RGS12, FAM20C, HELZ2, MVK, USP27X, ZNF444, PLXNA4, MAGI3, CMTM4, PSPN, MX1, KCNE1, SPINDOC, IMMP2L, ECE2, SRD5A3, RTKN2, MAP3K9, AUTS2
Column: 12974_2026_3992_MOESM1_ESM.pdf-94-NUMBL

Genes (14): SIPA1L2, PCBD1, PTPRS, GBP1, SRGAP3, PLGRKT, BMPR1A, PTRH1, GALNS, UQCC6, MRPL36, ZNF773, NCR3, USP45
Column: 12974_2026_3992_MOESM1_ESM.pdf-95-CES4A

Genes (16): ZNF248, RMND1, PNPO, DHX35, ZNF487, NME7, GPR157, TARBP2, MS4A14, ERAP2, ZNF202, CHMP6, MYC, C6orf136, GCNT2, GET1
Column: 12974_2026_3992_MOESM1_ESM.pdf-96-SLC25A_35

Genes (18): TRIM37, NPRL2, ZNF260, DIMT1, CILK1, TRANK1, SAMD9L, OAS1, STEEP1, PLSCR1, SCO2, AP1S1, TCAIM, XAF1, STAT1, GNB5, FBXO32, SLC7A6
Column: 12974_2026_3992_MOESM1_ESM.pdf-97-C9orf139

Genes (21): SPEG, BMP6, HBM, SLC4A10, XK, AHSP, HBD, HBB, RHOBTB1, SUCNR1, CIB2, PARD3, FRMD3, ALAS2, NEIL3, CEP15, BEX1, HBA1, SPOCD1, SELENBP1, HBA2
Column: 12974_2026_3992_MOESM1_ESM.pdf-119-ID

Genes (22): BMP6, HBA1, SLC4A10, XK, AHSP, ALAS2, NEIL3, BEX1, SUCNR1, HBM, CIB2, SPEG, SPOCD1, PARD3, HBB, CEP15, FRMD3, SELENBP1, EPPK1, HBD, HBA2, RHOBTB1
Column: 12974_2026_3992_MOESM1_ESM.pdf-119-geneName

Genes (21): ACSBG1, GP6, LTK, MMP8, IGF2BP3, TJP3, DNAH6, SHCBP1, LRP12, OSBP2, MUC20, MFSD2B, APOL4, TDRP, BMX, TRIM46, SYTL4, FDX2, TMEM237, KIF23, OSBPL10
Column: 12974_2026_3992_MOESM1_ESM.pdf-120-ENSG00000132970; 12974_2026_3992_MOESM1_ESM.pdf-120-WASF3

Genes (21): MYLK, MEGF6, HAAO, MAGEE1, C2, MSR1, CXorf65, SOWAHD, TFPI, DOCK4, SNCA, WASF1, DDX47, COL6A2, BEND2, CASP5, LOXL3, CLTCL1, KIR3DL1, TNFAIP6, NRCAM
Column: 12974_2026_3992_MOESM1_ESM.pdf-121-ENSG00000196466; 12974_2026_3992_MOESM1_ESM.pdf-121-ZNF799

Genes (21): NLE1, LGALSL, TMCC2, GMPR, CBR3, ZNF540, STON2, KREMEN1, OXTR, OMG, TLN2, BHLHE41, EDN1, RNF175, PRTFDC1, VNN1, CRISP3, SERPING1, TMEM158, ODAD3, KCNJ2
Column: 12974_2026_3992_MOESM1_ESM.pdf-122-ENSG00000008300; 12974_2026_3992_MOESM1_ESM.pdf-122-CELSR3

Genes (21): CLDN5, ZNF823, SPAG8, TCN1, ADORA2B, HBG1, RUFY4, RHOB, PLD4, DLG2, LHFPL2, C1QTNF3, TMEM40, CLNK, NECTIN1, MCOLN3, TAL1, PTGDS, NLRC4, KIR2DL4, LMNB1
Column: 12974_2026_3992_MOESM1_ESM.pdf-123-ENSG00000124145

Genes (22): HBG1, CLDN5, ADORA2B, KIR2DL4, NLRC4, LMNB1, PTGDS, TMEM40, RUFY4, C1QTNF3, PLD4, NECTIN1, DLG2, MCOLN3, TCN1, ZNF823, TAL1, RHOB, SPAG8, CLNK, LHFPL2, NBPF15
Column: 12974_2026_3992_MOESM1_ESM.pdf-123-SDC4

Genes (19): GP1BA, FCRL5, PCGF1, SLC8A3, FSTL1, CCDC86, APBA2, NFE2, ABLIM3, P2RY13, EML6, SEPTIN4, KCNH8, C1QA, CTSF, SLC4A4, ANKRD23, GNG11, XCL2
Column: 12974_2026_3992_MOESM1_ESM.pdf-124-ENSG00000135378

Genes (21): SEPTIN4, GNG11, FCRL5, ANKRD23, PCGF1, FSTL1, CCDC86, CTSF, XCL2, APBA2, ARHGAP11B, GP1BA, KCNH8, EML6, SLC4A4, ABLIM3, P2RY13, NFE2, SLC8A3, C1QA, FCGBP
Column: 12974_2026_3992_MOESM1_ESM.pdf-124-PRRG4

Genes (20): TCEAL9, EIF1AY, CELA1, ERBB2, CAMK2N1, TUBB1, TLR4, ITGA2B, CTTN, SPATA6L, TNS1, SORBS3, MEIS1, ALDH1B1, FAR2, LINGO2, DHRS9, RGS18, SLC6A4, NOTCH4
Column: 12974_2026_3992_MOESM1_ESM.pdf-125-ENSG00000204475; 12974_2026_3992_MOESM1_ESM.pdf-125-NCR3

Genes (21): EPB41L4A, FZD1, PADI2, H2BC12, AARSD1, USP44, CD69, CCDC121, TNFSF10, GUCY1B1, LCN2, MTUS1, DNM3, NAIP, APBB1, MPIG6B, HGF, QPCT, MFAP3L, ITGB3, SMAGP
Column: 12974_2026_3992_MOESM1_ESM.pdf-126-ENSG00000273173; 12974_2026_3992_MOESM1_ESM.pdf-126-SNURF

Genes (19): MCEMP1, SLC29A2, ZNF469, TSPYL2, PER3, IRAG1, CFAP68, NHSL2, PRKAR2B, P3H4, ARHGAP6, MSTO1, ANKRD16, PNMA3, SMOX, ARMC2, NPL, SH3BGRL2, ANKRD50
Column: 12974_2026_3992_MOESM1_ESM.pdf-127-ENSG00000146243

Genes (20): PRKAR2B, NHSL2, TSPYL2, NPL, MCEMP1, ARMC2, MACF1, MSTO1, ANKRD16, IRAG1, ARHGAP6, SLC29A2, ZNF469, CFAP68, SMOX, PER3, PNMA3, SH3BGRL2, P3H4, ANKRD50
Column: 12974_2026_3992_MOESM1_ESM.pdf-127-IRAK1BP1

Genes (21): GTF2IRD2B, DSE, FOS, LILRA5, CCR2, DDIT4, SHISAL2A, AK5, TRIM58, FAM227B, SEPTIN5, TLR1, MPP1, ARL11, SLC16A10, DSC2, MATK, EPHX2, HOMER3, SOCS6, OXNAD1
Column: 12974_2026_3992_MOESM1_ESM.pdf-128-ENSG00000159496; 12974_2026_3992_MOESM1_ESM.pdf-128-RGL4

Genes (21): GCA, CTSW, MCTP1, CYSTM1, KLRG1, NEXN, PLSCR1, PLXDC1, CLCN4, ZSCAN18, MNDA, PLBD1, RTP4, WLS, IFNGR2, PBX4, CCDC141, SLC24A4, IL2RB, MCU, KCNE3
Column: 12974_2026_3992_MOESM1_ESM.pdf-129-ENSG00000130150; 12974_2026_3992_MOESM1_ESM.pdf-129-MOSPD2

Genes (20): ZNF438, ST8SIA4, GNB4, FRMD4B, MED11, ZSWIM9, COP1, SLC40A1, GGT7, FCRL3, THRA, MRTFB, PTK2, SRGN, HABP4, CCPG1, TLR6, CD320, LRRK2, VEGFB
Column: 12974_2026_3992_MOESM1_ESM.pdf-130-ENSG00000181274; 12974_2026_3992_MOESM1_ESM.pdf-130-FRAT2

Genes (20): FGD4, BACH1, DAPP1, SKAP2, DNTTIP1, MINDY1, PLXDC2, ACSL4, GAB1, RNASE6, RRAGD, CASP3, THUMPD2, CD6, USP36, NPM3, MAN1A1, SESTD1, CARD6, DMXL2
Column: 12974_2026_3992_MOESM1_ESM.pdf-131-ENSG00000168461

Genes (21): CASP3, DMXL2, DAPP1, CD6, NPM3, RNASE6, THUMPD2, ACSL4, CARD6, SESTD1, MAN1A1, FGD4, SKAP2, DNTTIP1, MINDY1, BACH1, RRAGD, USP36, NCOA4, PLXDC2, GAB1
Column: 12974_2026_3992_MOESM1_ESM.pdf-131-RAB31

Genes (17): ALAS2, GP6, AHSP, BEX1, NEIL3, HBA1, SUCNR1, CIB2, SLC4A10, SPOCD1, TMEM237, LTK, HBA2, WASF3, SPEG, HBB, HBM
Column: 12974_2026_3992_MOESM1_ESM.pdf-132-ID

Genes (18): SLC4A10, SPEG, TMEM237, CIB2, HBM, LTK, ALAS2, HBA1, WASF3, BEX1, HBA2, AHSP, SPOCD1, HBB, EPPK1, GP6, SUCNR1, NEIL3
Column: 12974_2026_3992_MOESM1_ESM.pdf-132-geneName

Genes (16): ZNF469, HBD, RHOBTB1, SPAG8, IGF2BP3, XK, NOTCH4, EML6, KCNH8, TFPI, OSBPL10, FRMD3, PARD3, BHLHE41, SELENBP1, TRIM46
Column: 12974_2026_3992_MOESM1_ESM.pdf-133-ENSG00000102010; 12974_2026_3992_MOESM1_ESM.pdf-133-BMX

Genes (13): STAG3, ZNF823, MAGEE1, MCOLN3, SOWAHD, TDRP, SERPING1, CASP5, PJVK, CEP15, MMP8, SLC4A4, DDX47
Column: 12974_2026_3992_MOESM1_ESM.pdf-134-ENSG00000146072; 12974_2026_3992_MOESM1_ESM.pdf-134-TNFRSF21

Genes (16): MS4A1, C1QTNF3, BMP6, DLG2, SHCBP1, CLNK, CLTCL1, LRP12, HAAO, AARSD1, EPB41L4A, ODAD3, ANKRD34B, PLEKHA4, MSTO1, CYB5R5
Column: 12974_2026_3992_MOESM1_ESM.pdf-135-ENSG00000128512; 12974_2026_3992_MOESM1_ESM.pdf-135-DOCK4

Genes (19): KIR3DL1, RGL4, VNN1, FCRL5, CXorf65, CCSER1, FCRL2, KIF23, MCEMP1, NRCAM, LMNB1, FDX2, ACSBG1, PAX5, BEGAIN, ANKRD16, KCNJ2, DNAH6, SH3BP4
Column: 12974_2026_3992_MOESM1_ESM.pdf-136-Unnamed_0; 12974_2026_3992_MOESM1_ESM.pdf-136-Unnamed_9

Genes (15): RNF175, LINGO2, SOCS3, CTSF, ALDH1B1, TJP3, PRTFDC1, BEND7, PCGF1, FAR2, PLAAT2, SNURF, ZBTB46, ABLIM3, PTGDS
Column: 12974_2026_3992_MOESM1_ESM.pdf-137-ENSG00000213213; 12974_2026_3992_MOESM1_ESM.pdf-137-CCDC183

Genes (17): C2, TLR4, ENPP5, TMCC2, DSC2, MAP3K9, CRISP3, CCDC86, P2RY13, NLRC4, IFT172, SEPTIN4, TMEM40, JMJD7-PLA2G4B, PLD4, KREMEN1, PTGFR
Column: 12974_2026_3992_MOESM1_ESM.pdf-138-ENSG00000135636

Genes (17): TLR4, P2RY13, CRISP3, IFT172, MAP3K9, TMEM40, TMCC2, NLRC4, PLD4, ENPP5, CCDC86, SEPTIN4, PTGFR, PLA2G4B, KREMEN1, DSC2, C2
Column: 12974_2026_3992_MOESM1_ESM.pdf-138-DYSF

Genes (17): TNFSF10, CABP4, CDHR3, FKBP1B, ERBB2, CHTF18, NFE2, STON2, ZNF799, FGF13, ADORA2B, ITGB3, APOL4, UTS2, WASF1, LHFPL2, RHOB
Column: 12974_2026_3992_MOESM1_ESM.pdf-139-ENSG00000205639; 12974_2026_3992_MOESM1_ESM.pdf-139-MFSD2B

Genes (16): NECTIN1, ARMC2, C1QB, C12orf42, CCR2, NPL, HGF, KIR2DL3, SYTL4, CBR3, PLBD1, HBQ1, KCTD1, ZNF443, ITGA2B, KIF3C
Column: 12974_2026_3992_MOESM1_ESM.pdf-140-ENSG00000117115; 12974_2026_3992_MOESM1_ESM.pdf-140-PADI2

Genes (15): MEGF6, ARRDC5, FKRP, GATM, MUC20, GMPR, AGAP1, SPATA6L, TCN1, SMOX, GP9, KLRG1, VPREB3, LCN2, CACNA2D2
Column: 12974_2026_3992_MOESM1_ESM.pdf-141-ENSG00000167618

Genes (16): NBPF15, ARRDC5, MUC20, GATM, SPATA6L, MEGF6, GP9, GMPR, VPREB3, FKRP, SMOX, KLRG1, TCN1, AGAP1, LCN2, CACNA2D2
Column: 12974_2026_3992_MOESM1_ESM.pdf-141-LAIR2

Genes (15): TREML1, DENND5B, DHCR24, LILRA4, PNMA3, IFITM3, BEND2, FZD1, IRAG1, SDC4, APBA2, GTF2IRD2B, LILRA6, MYLK, ATG9B
Column: 12974_2026_3992_MOESM1_ESM.pdf-142-ENSG00000038945

Genes (16): FZD1, LILRA4, DHCR24, IRAG1, TREML1, DENND5B, BEND2, LILRA6, PNMA3, APBA2, GTF2IRD2B, IFITM3, MYLK, FCGBP, ATG9B, SDC4
Column: 12974_2026_3992_MOESM1_ESM.pdf-142-MSR1

Genes (15): COL6A2, MATK, SEL1L3, MED11, RTP4, PER3, FAM227B, COLQ, LGALSL, ZNF711, QPCT, NLE1, SMPD3, FOS, TSPYL2
Column: 12974_2026_3992_MOESM1_ESM.pdf-143-ENSG00000204420; 12974_2026_3992_MOESM1_ESM.pdf-143-C6orf25

Genes (15): MCU, ST6GALNAC6, MOSPD2, ZBED8L, BCL7A, RGS18, ZSWIM9, TLR5, PRRG4, NRG1, WDR25, SERPINF1, SNRPA1, TLR1, MYBL1
Column: 12974_2026_3992_MOESM1_ESM.pdf-144-ENSG00000051128; 12974_2026_3992_MOESM1_ESM.pdf-144-HOMER3

Genes (16): USP9Y, FCGR1A, COQ10A, SORBS3, ANKRD50, VEGFB, DDIT4, DSE, NAA80, CYSTM1, ARL11, CARD6, IL2RB, S100A8, RMND1, GUCY1B1
Column: 12974_2026_3992_MOESM1_ESM.pdf-145-ENSG00000165795

Genes (15): FCGR1A, S100A8, CYSTM1, USP9Y, SORBS3, DDIT4, DSE, COQ10A, ANKRD50, VEGFB, GUCY1B1, ARL11, IL2RB, CARD6, RMND1
Column: 12974_2026_3992_MOESM1_ESM.pdf-145-NDRG2

Genes (14): SLC16A10, WLS, SLC24A4, APBB1, PLSCR1, IFNGR2, LILRA5, VWA5A, GCA, CCDC141, THUMPD2, SOCS6, NCR3, SLFN11
Column: 12974_2026_3992_MOESM1_ESM.pdf-146-ENSG00000103043

Genes (15): GCA, SLC24A4, WLS, MACF1, IFNGR2, LILRA5, SOCS6, SLC16A10, SLFN11, VWA5A, APBB1, PLSCR1, CCDC141, NCR3, THUMPD2
Column: 12974_2026_3992_MOESM1_ESM.pdf-146-VAC14

Genes (17): RINT1, MICB, NKG7, MPP1, CDK5, MNDA, METTL22, S100A12, FRAT2, OXNAD1, PBX4, HLA-DOA, CTSW, GASK1B, CEP126, RNASE6, TLR6
Column: 12974_2026_3992_MOESM1_ESM.pdf-147-ENSG00000168461; 12974_2026_3992_MOESM1_ESM.pdf-147-RAB31

Genes (16): SNX16, STARD9, RUNX3, NCF2, PPP2R2B, ZNF438, FAM120C, ST8SIA4, F5, ATP8B4, MCTP1, GNB4, RNF149, RBM47, COP1, VCAN
Column: 12974_2026_3992_MOESM1_ESM.pdf-148-ENSG00000186407; 12974_2026_3992_MOESM1_ESM.pdf-148-CD300E

Genes (17): DUSP3, ZKSCAN8, NHP2, RRAGD, PLXDC2, NPM3, BACH2, USP36, SKAP2, HACD4, THRA, CASP4, PPP1R3D, RTN3, GAB1, NFAM1, BACH1
Column: 12974_2026_3992_MOESM1_ESM.pdf-149-ENSG00000114541; 12974_2026_3992_MOESM1_ESM.pdf-149-FRMD4B

Genes (11): SPDYA, LARGE1, STAG3, S100B, FHAD1, EMC9, PJVK, SLC19A2, CUX2, CHEK1, KLHL14
Column: 12974_2026_3992_MOESM1_ESM.pdf-151-ID

Genes (12): CHEK1, SLC19A2, PJVK, CUX2, S100B, KLHL14, EMC9, STAG3, LARGE1, SPDYA, ZNF670, FHAD1
Column: 12974_2026_3992_MOESM1_ESM.pdf-151-geneName

Genes (13): DDX11, LRRC1, OPHN1, C1R, NEGR1, KIF19, DNASE1L3, MAPT, KCND3, MCF2, ZNF469, NUAK1, CCDC183
Column: 12974_2026_3992_MOESM1_ESM.pdf-152-Unnamed_0; 12974_2026_3992_MOESM1_ESM.pdf-152-Unnamed_9

Genes (13): ZBTB46, SH3BP4, C12orf42, CATSPER2, GATM, CABP4, HRH4, EBF1, PMP22, EML6, RACGAP1, INKA1, AMOTL1
Column: 12974_2026_3992_MOESM1_ESM.pdf-153-ENSG00000163814; 12974_2026_3992_MOESM1_ESM.pdf-153-CDCP1

Genes (11): SERPINF1, ITGA2, ENAH, MACROD2, TMEM237, CCSER1, GNMT, RHEBL1, NOL3, RAC2, ENO3
Column: 12974_2026_3992_MOESM1_ESM.pdf-154-ENSG00000117016; 12974_2026_3992_MOESM1_ESM.pdf-154-RIMS3

Genes (13): NRG1, EIF1AY, VILL, RBM44, ZC3H10, IFT172, LEPR, L3MBTL4, KIF3C, THAP9, HIRA, TTI2, LIN7B
Column: 12974_2026_3992_MOESM1_ESM.pdf-155-ENSG00000092067; 12974_2026_3992_MOESM1_ESM.pdf-155-CEBPE

Genes (12): WEE1, HRH2, AP4M1, KMO, DHRS12, DCUN1D3, CLSTN3, S100A12, TTC5, SLC4A8, FGFBP2, MCOLN1
Column: 12974_2026_3992_MOESM1_ESM.pdf-156-Unnamed_0; 12974_2026_3992_MOESM1_ESM.pdf-156-Unnamed_9

Genes (12): CENPV, BEX1, NUDT12, VWDE, ZNF490, RHPN1, ZNF660, GPSM1, NDN, KLF8, RSAD2, MCF2L2
Column: 12974_2026_3992_MOESM1_ESM.pdf-158-geneNa

Genes (11): SCLY, NBPF15, MORN1, SYDE2, ZNF483, PLK2, CDC6, IGF1, CCNE1, IFIT1, MARS2
Column: 12974_2026_3992_MOESM1_ESM.pdf-159-SLC22A_4

Genes (9): ZFP69B, CR2, GPR174, KCTD21, DHFR, GPR20, CCSER1, ISM1, SYCP2L
Column: 12974_2026_3992_MOESM1_ESM.pdf-160-Unnamed_9

Genes (11): HOMER1, IFIT2, HARBI1, PJVK, PIK3R2, GBA1, AMIGO1, CCNA2, ENKUR, NR1D1, MPPED2
Column: 12974_2026_3992_MOESM1_ESM.pdf-161-IFIT3

Genes (13): MRPS24, ZFYVE9, CHST10, PXMP4, DISP1, CFAP68, ZNF670, ELANE, MEST, MYO1B, FBXL16, LPCAT4, VMO1
Column: 12974_2026_3992_MOESM1_ESM.pdf-162-UPB1

Genes (11): ROM1, WDR24, NGRN, NUAK1, GPR82, HES4, HKDC1, BBS10, MRPL36, ZNF19, ENPP5
Column: 12974_2026_3992_MOESM1_ESM.pdf-163-Unnamed_9

Genes (9): CD274, MIF, AAMDC, ASB13, SORBS3, IFT172, OASL, HIRA, BEST1
Column: 12974_2026_3992_MOESM1_ESM.pdf-164-USP27X

Genes (11): HERC5, PSPN, PTPRS, MVK, MORC4, RGS12, ZNF444, CES4A, SRD5A3, GBP5, ASB6
Column: 12974_2026_3992_MOESM1_ESM.pdf-165-FAM159_A

Genes (13): AUTS2, HELZ2, KCNE1, BACE1, PCBD1, NUMBL, SRGAP3, NCR3, ZNF460, RTKN2, GBP1, SPRY3, RPGRIP1
Column: 12974_2026_3992_MOESM1_ESM.pdf-166-EPSTI1

Genes (13): TRIM31, PTRH1, SCO2, MYC, SIPA1L2, TARBP2, IMMP2L, ZDBF2, ZNF202, GALNS, ZNF487, RMND1, EIF1AY
Column: 12974_2026_3992_MOESM1_ESM.pdf-167-GPR157

Genes (9): DIMT1, SLC7A6, HAUS1, NPRL2, MS4A14, DOCK9, DHX35, GSS, ERAP2
Column: 12974_2026_3992_MOESM1_ESM.pdf-168-CHMP6

Genes (11): ZNF469, HBD, CHAC2, CCDC18, EMC9, MXRA7, TCF19, ZNF30, CDCP1, SLC1A7, SSTR3
Column: 12974_2026_3992_MOESM1_ESM.pdf-170-geneNa

Genes (10): C3AR1, ITGA2, KIF26A, PEX5, CUX2, CEP55, MCF2, COL6A1, ZNF232, PMP22
Column: 12974_2026_3992_MOESM1_ESM.pdf-171-FPR3

Genes (9): SPEG, SPA17, TRAPPC10, NRIP3, GPR137, MTUS1, GEMIN2, MGAT3, MACC1
Column: 12974_2026_3992_MOESM1_ESM.pdf-173-MRAS

Genes (9): ITGA1, TRAPPC10, POU6F1, CFAP418, ZSCAN1, LGALS2, FMNL2, NPDC1, PNPO
Column: 12974_2026_3992_MOESM1_ESM.pdf-174-MARCH

Genes (11): ZSCAN1, CNOT3, MED12, NFXL1, KIF3C, CDH23, FGFBP2, UBFD1, RTKN2, FECH, VAC14
Column: 12974_2026_3992_MOESM1_ESM.pdf-175-NOMO1

Paper: PMC13721227
